Paper: PMC9547805 (part 4 of 7)
Source: Rummagene, which extracts columns of genes from supplementary tables. Genes are given as human symbols even where the study used another organism, and not in the table's order.

Column: 401_2022_2497_MOESM9_ESM.xlsx-DEGs_spinal_cord_vs_cerebrum-genes
Caption: Suppl. Table 8 Enrichment of region-specific GO terms in MS astrocytes (XLSX 103 KB)
Genes (614): UCHL1, FCHSD2, CCSER1, RNF220, SPPL2B, ABCD4, CHADL, LIMK2, HIPK2, FAM13B, P2RX7, CLMN, ARHGEF3, ENAH, RASGRF2, TRIM2, SEMA4D, L3MBTL4, ZMIZ1, MSI2, SEPTIN4, ZHX2, ADGRB3, EVI5, KDM4B, LGR5, CCNH, GPT2, ARHGAP22, FTO, SLC24A2, CSMD2, DNAH14, FRMD4B, MAN1C1, SGK1, AFF3, TNIK, SEMA7A, COL4A5, ATP5MC2, ANKRD28, TAOK3, FBXO7, HIVEP3, TANC2, SIPA1L1, GAS2, ZNF536, SRGAP3, SNX29, FLRT2, MFAP3L, GNB1, TJP1, CTPS2, LGALS3BP, TAGLN, ZFHX4, SLC4A8, VGLL4, BRF1, SLC35F3, ITGB1, GNA11, CHST3, PTBP2, KIF2A, MSRA, INF2, DLC1, PAPSS1, CHD1, ACTG1, NDRG2, NEDD4, RASAL2, PLEKHA6, MAML3, METRN, RANBP17, ANKIB1, PURA, NRXN2, TSC22D4, LIFR, PHYHIPL, TCF4, KIDINS220, MTCL1, GPC5, CCSER2, BACE2, SEMA3B, RASGRF1, PHLDA3, NLGN1, KDM3A, FIGN, NCKAP5, CMIP, AGBL4, NOVA1, RPL13A, CCDC171, KIAA0930, LPAR1, RAD18, PLEKHG1, EPHB2, BACH1, TMTC2, PRELID2, RPS6KA2, SGCD, GNG7, EXOC1, ARPP21, SYPL1, ODR4, PKIA, RHOB, ATR, KIFC3, TMEM184B, MTHFD1L, CDK18, ZC3H13, SPOCK1, ASPA, NRG2, PTPRD, CAMK2D, SSBP3, ZBTB20, PRKCZ, MAP2K6, DTX4, TUBB2B, DNAJC6, MKRN3, PDE4B, TMEM178A, RPL18, DOCK4, NAV1, MIPOL1, PTPRG, PDE10A, ROBO1, PLCB1, DENND2A, BCOR, CALN1, AK5, HIVEP2, KDM4C, SLCO1A2, PPP3CA, MACROD2, STAT2, GATB, TF, PPA2, ADD3, MTCH1, RAP1GDS1, ST3GAL6, ABCC5, VRK2, LDLRAP1, ARHGAP39, RFTN2, MAG, UNC13B, MYRF, ELL2, RPS6KB2, C1orf122, WWP1, PNISR, ENOX1, MTMR2, ERC2, TTL, CDH19, FGFR2, SPATS2L, CHD1L, TBCB, PTPRK, LPP, NOS1AP, INSYN2B, PDE1C, NUMA1, ZDHHC9, SAMD4A, LUZP2, PLPPR1, REV3L, TTLL5, GRM3, CDC42BPA, GPR158, HSP90AA1, CD99L2, RFC1, PSME4, SDK2, SLC11A2, PON2, CCDC91, MAPK8IP1, CIRBP, ARHGEF12, RABL6, TTYH1, RAI14, DPY19L1, ZNF397, MARCHF1, MT3, NTRK2, XKR6, MPPED2, KIF21A, ARSI, ABHD12, MAP1B, SLC13A3, ELOVL1, ASXL3, PTAR1, CLMP, SRPK2, GFAP, RBPJ, NKX2-2, MARCHF8, CASD1, PLLP, DNAJB2, CCNY, PIR, PAQR6, MARCKSL1, KAT2B, SYNJ2, LPGAT1, SLIT2, SH3KBP1, SLC25A29, CTNND2, ARHGAP26, LRP6, RYBP, FBXL7, HYDIN, MAGI2, LPCAT2, PPP2R2C, CADM1, ACTB, TCF12, LAMA2, FMNL2, PRUNE2, EDIL3, MMD2, TUBA1A, ROR1, SPOCK3, LGR4, LDB3, CDYL, LCORL, SELENOW, COX4I1, LENG8, TFDP2, ATP9B, STAMBP, SEMA6D, FNTB, TTC7A, STARD13, LRRTM3, CARNS1, SNAP25, HIP1R, MAGEC3, GRM5, FOLH1, BOK, FGF14, FRMD5, EPS8, TULP3, KCNH8, COL18A1, CLEC16A, MCF2L2, ATP6V0A1, FGF1, TNFRSF21, NALF1, SIK3, TPCN1, CDK14, JAZF1, CEP164, MT-CO2, CXXC5, ATG4C, USP53, SYTL2, HIP1, NDUFA10, DHCR24, SELENOP, PBX3, ATE1, RPS2, TMEM151A, INPP4A, TRAK1, PFKL, PPFIA2, MYLIP, KLF12, NDUFS7, SH3GL3, FBXO32, PEA15, NBPF12, POU2F1, UBE2E2, CPM, ABCC1, AKAP6, RELL1, KCNMA1, MAST2, FGD4, SGCZ, PCDH17, NTM, PPM1E, PACS2, FRY, PPDPF, GAB1, TMBIM1, MAP3K13, PRKACB, FAXDC2, TCF25, SH3D19, ZDHHC14, TRIM9, CPD, SEPTIN7, AMER2, WBP2NL, PALM2AKAP2, CCDC122, KLHL3, S100B, GNAO1, SIRT2, CADM2, ATOX1, PCDH10, SH3TC2, ZC2HC1A, GRIA4, MVB12B, PALM, PCLO, EXOC6B, ZNF91, GOLGA8A, PDE4D, PEAK1, IL1RAPL1, ZBTB44, QSOX1, SHTN1, ARHGAP5, ERBB4, FAM171A1, CYTH1, SDK1, CCDC88A, MYO9B, SNORC, NCAM2, P3H2, NAALAD2, RBFOX1, MDGA2, TLN2, ANK2, SKAP2, EIF4H, CREB5, SNX24, TBL1XR1, NCAM1, HAPLN2, PADI2, ULK4, ROGDI, B2M, CACNA1B, DTNB, GAPDH, CCP110, GJB1, ST6GALNAC3, TUBA1B, TMEM163, GJC2, TMC6, LAMP2, COBL, DNM3, PBX1, KIRREL3, SVEP1, GRIA3, ULK2, TYRO3, PPP2R2B, TMSB4X, PHLPP1, AKAP11, PPP2R3A, CAPZB, STRN, TIMP2, ANK3, PLXDC2, NRXN1, MAP4K5, ZNF638, STMN1, ARID2, ZCCHC17, RALGPS1, NASP, ABHD17A, NFIA, CNDP1, DIAPH2, AGBL1, S100A1, OSBPL1A, RASSF8, MTMR10, ABCA8, YAF2, RASSF2, INPP5B, ARMC9, ANO4, SLC22A15, PATJ, INTS10, OPALIN, PDE7A, RNF157, TTLL7, RFX3, ADARB2, ABCG1, RPL41, POC1B, KCNK12, SPARC, PTPRJ, PRICKLE2, CHCHD2, PIBF1, ALG13, MYLK, C2CD5, SGTA, SNRNP70, AMFR, KCNAB1, PCSK6, AKAP13, PCDH9, FNIP2, HHIP, TLK1, SOBP, MYL6, ADAM22, TMEM131L, MT-CYB, LGALS1, COL16A1, KLK6, AGPAT4, PPM1H, KLHL4, SLC35D2, CDH11, MEIS2, DAPK2, DOCK5, GALNT15, HECW2, CDK19, PARD3, ERBIN, DYNC1H1, SHANK3, DHX30, CLTCL1, SGSM1, PARD3B, LRMDA, DYSF, GK5, PDE8A, RGL1, STK39, NAV2, DUSP16, GRAMD2B, ENPP6, PRIMA1, RPSA, DCLK2, IMMP2L, MGST3, CATSPERT, RBM41, RPL13, GNA14, PHKA2, ELMO1, SEMA5A, ZNF365, KCNQ5, PRTG, PRMT2, NSUN6, ARHGAP12, NEK7, SH3GLB2, MOB3B, SVIL, DLG1, PPEF1, ADAMTS12, RIC3, RPS5, MBOAT1, TMEM259, TMA7, CEP97, UNC5C, GSE1, CNKSR3, HEG1, CDK5RAP3, GLDN, HMGCL, RPS19, ALCAM, RNF213, SYT1, ABTB2, NICOL1, NBPF11, GSN, ELOVL2, ANKRD44, LGI4, UBC, AUTS2, ACSBG1, SLC25A12, RAPGEF5, TNS1, CTDSPL, FAT4, RAB30, GIPC1, DNAH17, LRRC7, DKK3, PTK2, RRBP1, MAPT, CEP104, KIF1A, MAX, EYA4, ARAP2, LINGO1, MYH14, SASH1, PTP4A2, CTNNA3, SLC5A11, HBS1L, TIAM1, TMEFF2

Column: 401_2022_2497_MOESM13_ESM.xlsx-DEGs_cerebrum_vs_cerebellum-genes
Caption: Suppl. Table 12 Differential expression of region-specific genes in control microglia (XLSX 27 KB)
Genes (61): MPHOSPH8, LRRTM4, RGS6, TIMP3, UNC80, SAT1, ADARB2, PDZD2, MCTP1, TSPYL2, LDB2, RAMP1, GPC6, SNX22, SLC8B1, PTPN14, OLIG2, ZNF804A, FLRT2, NKAIN3, NXPH1, ANO6, PSIP1, COL4A3, MAML3, RPS29, DAB1, LHFPL3, MT-ND3, LRP4, EBF1, L3MBTL4, MT2A, SEMA3D, SLC22A3, LINGO1, SPDYE3, PDXDC1, DCC, MT-CO2, HIP1R, CNRIP1, OLIG1, ZEB1, LRRC7, KPNA5, CEP112, PAX3, CALCOCO1, GRIA4, NRXN1, MYO16, MT-ATP6, PREX1, CST3, MAP4K5, LUC7L3, RPL37A, APOD, QKI, ZFHX4

Column: 401_2022_2497_MOESM13_ESM.xlsx-DEGs_cerebrum_vs_spinal_cord-genes
Caption: Suppl. Table 12 Differential expression of region-specific genes in control microglia (XLSX 27 KB)
Genes (92): GRIA4, PTPN14, ANAPC7, SNED1, DHX57, MT-ND3, DLG5, SERBP1, LUZP2, SRGAP2, DLGAP1, PAX3, NXPH1, SGCZ, NAV3, IGFBP5, PLPPR1, NRXN1, SNRNP70, PREX1, CD82, L3MBTL4, ZNF385D, ADAM12, MDGA2, GRID2, PRMT7, LINGO1, MAP3K7, MT2A, NLGN1, ATG4B, TNIK, DEK, COL16A1, SCOC, ASCL1, RPS23, MT-ATP6, SNX22, FZD9, MT-CO3, OPCML, FRMD5, CFLAR, RPS24, NCALD, MED24, DAB1, MT-ND4, SCPEP1, GLYR1, PCDH15, PPP2R2B, CADM2, XKR4, LRRC7, NELL1, MT-CO2, EBF1, CNTNAP2, KCNH5, FTH1, SOX10, CSMD1, MAML3, SLC35F1, CLU, SEMA3D, FHIT, ATP10B, RPS20, LRRTM4, COL4A3, KCTD16, ADARB2, PDE4D, PABPN1, PDZRN3, RIN2, BCOR, DOCK5, LHFPL3, KIRREL3, BRINP1, GOLGA8B, CUEDC1, ROBO2, PTPRT, GPC6, ELAVL1, NTRK2

Column: 401_2022_2497_MOESM13_ESM.xlsx-DEGs_spinal_cord_vs_cerebellum-genes
Caption: Suppl. Table 12 Differential expression of region-specific genes in control microglia (XLSX 27 KB)
Genes (12): PLD5, DOCK5, FRMD5, COL4A3, PTPRT, SGCZ, CSMD1, RIN2, DLGAP1, KIF13A, DLC1, PPP2R2B

Column: 401_2022_2497_MOESM4_ESM.xlsx-Control-ligand; 401_2022_2497_MOESM4_ESM.xlsx-Control-ligand_complex
Caption: Suppl. Table 3 Differential gene expression analysis of neuroglial subtypes (XLSX 31 KB)
Genes (54): NLGN2, NCAM1, FGF5, ATP1B1, ADAM9, CNTN1, PTCH1, NLGN1, VEGFA, PRNP, FGF9, RELN, PTPRZ1, LRRC4C, APP, LGI4, PTN, FGFR2, NRG3, NRG1, NRXN1, FSTL5, NOTCH1, APOE, NLGN4X, CNTN4, OPCML, L1CAM, NECTIN1, SPON1, ITGAV, NTM, TGFB1, SORL1, LAMA4, NLGN4Y, FGF2, FNDC5, THY1, BMPR1B, CNTN3, LRP1, LAMA2, NRXN3, LPL, LSAMP, PTPRJ, NLGN3, SEMA6D, FGF1, EPHB1, PARD3, CHL1, ERBB4

Column: 401_2022_2497_MOESM4_ESM.xlsx-Control-receptor; 401_2022_2497_MOESM4_ESM.xlsx-Control-receptor_complex
Caption: Suppl. Table 3 Differential gene expression analysis of neuroglial subtypes (XLSX 31 KB)
Genes (51): LRRTM4, ALK, ADAM9, BMPR2, DCC, JAM2, ERBB4, PTPRZ1, ADAM23, NOTCH2, NCAM1, NRXN3, L1CAM, NRG1, CNTN1, SDC2, PDGFRB, LRP8, NLGN3, CNTFR, NLGN1, CNTN3, TMEM132A, LGR4, FGFR2, THY1, TNFRSF25, PARD3, OPCML, ITGAV, PTPRB, NOTCH1, APP, NTM, LRRC4C, ITGB4, NLGN2, GPC5, CDH10, CHL1, PLXNC1, NRXN1, NEGR1, THSD7A, SORL1, PTPRG, NRCAM, EGFR, LRP4, LRP1, APLP2

Column: 401_2022_2497_MOESM4_ESM.xlsx-MS-ligand
Caption: Suppl. Table 3 Differential gene expression analysis of neuroglial subtypes (XLSX 31 KB)
Genes (44): PTPRZ1, FGF7, MCAM, LRIG1, NTRK3, LSAMP, NLGN1, SERPINE2, FGF2, FGFR2, NRXN1, NECTIN3, ITGAV, NRG1, CNTN3, ATP1B1, THY1, LGALS3, CNTN1, TSPAN5, GDF11, PTN, LAMA2, FN1, APOE, MMP14, LPL, APP, BMPR1A, CHL1, PRNP, IGF1, RELN, RGMA, NRG3, NTM, CALR, APLP1, OPCML, NCAM1, PARD3, BMPR1B, NLGN4Y, ERBB4

Column: 401_2022_2497_MOESM4_ESM.xlsx-MS-receptor
Caption: Suppl. Table 3 Differential gene expression analysis of neuroglial subtypes (XLSX 31 KB)
Genes (43): PARD3, FGFR2, NRXN1, NTM, SORL1, ALK, RPSA, LRP1, LRP4, TSPAN13, IGF1R, LRP8, VLDLR, APLP2, ITGB5, EGFR, PTPRG, NLGN1, LGR4, LRRN3, CNTN1, MCAM, THY1, PTPRZ1, NRG1, TMEM132A, ITGA7, ITGB8, OPCML, BMPR2, CD44, NCAM1, NGFR, GFRA1, APP, ERBB4, CNTN3, CDH10, SIRPA, JAM2, BMPR1B, ITGB4, NEGR1

Column: 401_2022_2497_MOESM3_ESM.xlsx-Integrated-genes
Caption: Suppl. Table 2 Cluster-specific marker genes for integrated and regional data sets (XLSX 2317 KB)
Genes (1203): LRP2, FOXN3, DNAH17, RNF130, RRBP1, CFAP46, OTOGL, KIF13A, PDE7A, PADI2, SLC2A9, DNAH7, SLC35F1, BST2, ADGRL3, ZBTB20, SPP1, SLAMF8, PLA1A, SEC16B, MYOCD, HYAL2, MPEG1, TF, ATP4A, ATP8A2, SPP2, SERTM1, MAGI1, NKG7, CRTAM, CHADL, ZNF521, SLC2A5, FMO5, KALRN, IFI44L, SLC30A10, DCDC1, RB1, SPRED1, TUBA1B, PLPPR1, MRC1, IL1A, GRIA1, NTM, GALNT14, MAGI3, NAV1, ADARB2, PDGFRA, FRYL, TREML1, SPSB4, SIRPB2, KCNH7, TEX2, SIGLEC10, BCHE, MEGF9, ESRRG, GPR34, TPD52L1, SMIM35, ELP4, RFX4, SIGLEC7, ZFAND3, CSF3R, BHLHE40, DPP10, CYFIP1, PEX5L, ULK4, DPF3, ANO2, KEL, ETV1, EML5, IL1RAP, MYT1, DPYD, PRR5L, UBE4B, CD163, NEU4, NOS3, TLR1, HERC2, RELL1, IGSF6, VSIG4, CPNE8, MYO1D, CLMN, COL6A3, C1QA, SLC22A10, KIF26B, RXFP1, ETS1, CDK14, MCU, ALOX15B, GPR149, CDK18, RIMS1, ADGB, RAMP3, CFAP54, MAN2A1, C11orf96, ZBTB18, MTUS2, DIPK2B, BHLHE22, ELOVL1, CCDC146, DOCK10, ZSWIM6, SIGLEC9, DSCAM, CNOT8, MACROD2, ETS2, TRPV5, CFAP43, TBC1D12, MSRA, HLA-DPB1, PRKCQ, WDR86, ARMC3, BARHL2, B3GNT5, ADH1B, ADAMTS1, CACNG4, HLA-E, SYN1, NPFFR2, GK, CSF1R, PCP2, LYN, BICC1, ANXA3, DKK3, VPS13D, IL4R, CD93, EDN1, TMEM165, DNAI4, EPS15L1, PLD1, NLGN1, DSC2, ATP10B, NR4A3, SLC38A11, GAB2, RAB30, TREM2, XBP1, RNF144B, NT5DC1, LUZP2, THSD7A, COLGALT2, SSH2, MTMR10, CPAMD8, PCSK9, MGAT4A, GNAS, PTPRD, IGFBP6, UBTD2, KIT, HK2, SLC7A14, RPL7A, ADAM28, ZKSCAN1, CFAP70, PLPP4, MAFF, PDE4B, TMSB10, STON1-GTF2A1L, NRGN, VCAN, CNR1, ATP2C2, GRIP1, SPSB1, CDON, NECTIN3, FLT3, CFAP299, GPR26, NYAP2, SLITRK5, PRKAG2, PYHIN1, DNAI3, FRMPD2, AMZ1, FCGR2A, RAMP2, ALS2, MAP3K19, SHISA9, SEPTIN9, PTCHD4, TIMP4, IGSF11, NCF2, GRM1, CACNA1A, VIP, RAB37, HLA-DQA2, SLC35D4, GRAMD1C, ACTG2, NDRG2, DOCK9, BLM, KIF5A, COL20A1, MYLK3, GLYATL2, CNN1, RBM47, GPIHBP1, OTX2, PRAG1, GRB10, HCLS1, EMP2, PTPRJ, ZNF804B, WDFY4, DNAJC6, REEP3, CD69, NRCAM, CBLB, BTNL9, TNXB, SLC25A18, EPB41, PCDH8, RUNX3, GSE1, ACTR3B, ITPR2, ELOVL7, ENPP2, LIMA1, CXCL14, FLNA, ARHGEF2, MLIP, TTLL11, SEMA6A, PDE7B, PRDM1, ITCH, EPHB1, TCN2, DLGAP2, BARHL1, GIMAP8, STAB1, ARHGAP22, GPCPD1, FGL1, CPEB2, MBNL1, HPGDS, CD34, FYB1, SFRP1, SORT1, ARHGEF4, PDLIM1, CUX2, MANBA, MTUS1, HLA-DQA1, TYROBP, ROBO4, PARP14, SPATA17, PDE1A, TCERG1L, ADGRV1, ACTN2, PVALB, SPIN1, LY6H, PLEKHA1, TNFAIP8, SNTG1, C2orf72, IL1B, SCARB1, PDLIM3, KCP, FCGBP, ICMT, CD33, NPIPB5, ITGAL, RGS6, EPN2, PLCB2, ST8SIA6, CTSB, NRXN3, PTEN, ALDH1L1, NCKAP1L, RPS5, LY86, KCNIP1, MMP28, IFITM2, FAR1, FLT1, PTPRB, SGMS1, TPRG1, PCP4, MUC19, CREB3L2, SGCZ, RPS19, OLIG1, PTGR1, PPARG, MYO1F, ST6GALNAC3, CACNG5, CEMIP, GRIN2A, FRRS1, TAGLN2, PACS2, OTUD7B, PGAM2, HYDIN, HAND2, SOX18, KAZN, ADAM15, ADAM23, CFAP47, FGFR2, GALNT5, SLC19A3, RHOB, LRRC4C, CP, ENG, WSCD1, ACKR1, MILR1, CD79A, NOG, SAMSN1, MFSD1, FGF13, DENND3, FGD5, CHRM5, SEMA5B, DEPP1, SEC14L1, SLC2A13, SLC6A1, PPP2R2B, KLF6, ERG, SLC6A12, WIF1, TPM2, FGF14, GPM6A, CBLN1, SCUBE3, VAT1L, PRELID2, CHRM2, ENPP6, P2RY12, LPAR5, TNK2, OGN, PPP1R14A, COL4A1, GYS1, RBFOX3, RGCC, MEGF11, AK5, GPR183, RANBP17, CDA, SLAIN1, IFNGR2, OSCAR, TP53INP1, NLRP3, ADGRG6, HRCT1, ENO2, SASH1, XYLT1, NPR3, ENC1, TSPAN5, SLF2, CXCL1, ELOVL2, KCNQ1, VSIR, IRF8, CADM1, CCDC30, GHR, MAP2K6, AHCYL2, CCDC107, LRCH1, SYTL3, JAKMIP3, ERBIN, FOLH1, REL, LTBP2, RGS18, LRP1, GALNT15, PAX3, TRPC5, ZBTB16, ZP2, CRTAC1, NIN, NTNG1, LIPA, PDE4DIP, IRF4, PLCH1, SRGAP2C, SELE, AKAIN1, FAT2, LRMDA, HLA-DMB, SRGAP2, KCNJ12, FGL2, MMP24, BCL6, AGPAT4, EMB, CHD7, RIT2, SHF, TFPI, STMN1, CD7, CARNS1, PXK, NOTCH4, GDI1, HILPDA, UNC13C, KMO, ELMO2, GJC2, ACSL5, CDH5, RPLP0, CPNE5, SPRED2, GRB2, C3AR1, CD247, SAMD4A, PLEKHH1, FKBP15, UBASH3B, CHSY1, SERINC1, ST3GAL6, SEMA5A, YWHAH, SLC25A33, ERC2, SLCO2B1, PLXDC2, CUX1, EXPH5, ABR, PPP1R17, ITGAX, VGF, MSI2, LY6E, BDNF, RGS3, ZNF385D, TMEM266, GNA14, CHPT1, SH3TC1, LMOD1, LEPROTL1, FGD4, SDK1, ZIC5, PPP1R42, GNG13, SCN2A, DNAH6, MEPE, HAVCR2, LGR4, CTNNA2, NHERF2, FCGR3A, PDGFD, PIEZO2, ATP9A, CALB1, PHACTR1, ADCY4, CFAP210, MYO16, PTPN22, MYL9, FBLN1, MS4A4A, USP24, NDP, SMTN, PSEN1, APOC1, FAM162A, NXPH1, CCL5, SCN3A, LRRC8A, STK32A, MZB1, MT2A, SLC1A2, SEMA3F, RPS20, RNF13, LIMS1, SLC38A5, NDE1, ENTPD1, APBB1IP, PATJ, SH3PXD2B, PLP1, PPP1R1C, ENOX1, IFFO2, UNC5C, SRGAP2B, IQGAP2, TMEFF2, SPI1, PECAM1, FCER1G, TMEM51, OLFML2B, PDXDC1, C1QB, CHRNA7, RNF150, GRM4, CCDC88A, SLC17A7, ABCB1, GABRG3, LHFPL2, CTNNA3, PTN, DHRS3, SRPX, PTGS1, FGD2, LRRTM4, FGF12, CD68, ATP8A1, GNA15, HOMER2, DGKG, SLC2A1, CLEC5A, ITGA6, NETO1, MSR1, UNC5B, PROX1, TPK1, SLC5A11, CD3G, RESF1, SKAP2, TGFBR1, CACNA1D, SFMBT2, SLC11A1, CACNG3, JCHAIN, DPEP2, CLIP3, GPC5, EBI3, BAIAP2L2, DLC1, OLIG2, ACADL, RANBP3L, GRIK3, CRLF3, LHFPL3, SLC12A2, PHYHD1, MAP4K4, EREG, TNFRSF1B, CRISPLD2, DPYSL5, GRK3, CMTM8, PTPRC, CADPS2, PLA2G4C, FNDC3A, SH3BP4, SAMD14, PLCL1, CTSC, PFKFB2, ERN1, ACER2, XKR4, PPP4R4, CYP2J2, AIF1, PNP, PRIMA1, EMCN, PEAK1, ARHGAP31, OPHN1, SLC7A5, OPRM1, SLC22A31, MYO6, BAALC, MYRIP, ABCA9, GABRB1, CMKLR1, OLFM3, JMJD1C, ADAMTSL1, RNF220, TLR2, ETNPPL, NOVA1, CSF2RA, KAT2B, EPS8, FGF20, RIPOR2, SLC1A6, MPPED1, SLC8A1, SLCO4A1, RUFY4, CLEC14A, FOXO1, GRIK1, CARD11, ARL15, HEG1, HAPLN2, CFAP44, LGI4, NMU, ARL11, VWA3A, KCNK1, NPSR1, CADPS, TC2N, ADM, NFKBIA, XAF1, RAB11FIP3, POLB, TMEM156, CNTNAP5, SERPINE2, PAPLN, MTCL2, ZMIZ1, HIGD1B, COL23A1, BRMS1L, GZMK, SOX5, ARHGAP24, POSTN, NWD2, ANKRD22, ABCG2, C5orf46, SMOC2, ATP11A, ASIC2, KIF27, RASSF2, PIK3AP1, PARP8, CPLX3, CD3E, PIK3C2A, KANK4, NLRC4, CAVIN2, TMEM232, PAQR6, KCNK9, CAMK4, GALNT18, SLIT2, PRSS23, LRRC9, INPP5D, MTCL1, C1orf87, PKNOX2, PCED1B, MKNK1, ABTB3, ATP8B4, C7, PARVB, SLC24A4, CDH18, MAN1C1, SNX29, LAT2, COXFA4L2, CD96, GJB1, TAGLN, PREX2, EPHA3, PDE4D, ZBBX, KLRD1, GULP1, ITK, CFAP73, CD4, MT3, SKIL, LGI1, PTPRZ1, DNAH9, PIP4K2A, TRDN, BACE2, SMYD1, IFI27, MOBP, MAML3, SPAAR, MYO1B, PTCH1, IL17RA, ACTA2, PLLP, C1QC, CCNY, IRAK3, GBP4, IGFBP4, TMEM132D, S100Z, ATP13A4, FCRL5, ITGAM, SLFN12L, DUSP6, DTNA, ZNF652, INAVA, ADM5, ZFPM2, GCSAML, HCK, BMP5, CD2, LAMP5, WSCD2, PCDH15, TUBB2B, IPCEF1, TTPA, MNDA, GLI3, SLC25A13, CSPG5, CFAP69, CIITA, SLAMF6, KCNJ3, ALDH1A1, ITIH5, ASIC1, TAC3, FMNL2, DOCK8, FCGR1A, MEI1, CYTL1, CDC42SE2, GRIK2, SORCS2, NPFFR1, ATP10A, VASH1, ATG7, FAM177B, CBLN3, CAMK2A, ZIC4, GARRE1, CPA2, SELENOW, DTHD1, PLEKHG1, SH3TC2, SLC52A3, PEBP1, LPAR6, HOMER1, MTHFD1L, CBLN2, TAFA4, LILRA6, DNAI1, ARMC8, HAMP, CX3CR1, ATOH8, MAP2K1, ITGA8, TBC1D14, PALD1, ZNF665, SLC6A20, SPHKAP, DNAAF1, IZUMO3, TRPM3, CNPY1, MRLN, ZDHHC20, TUBB, ST6GALNAC1, MFSD2A, PLCXD3, C20orf204, ARHGAP21, BIN1, DHCR24, BHLHE41, RNF149, NRIP3, ANGPT2, S100A16, STOM, KYNU, TIE1, ITM2A, ABCC8, CCL4, NSG1, MEF2C, MARCHF1, DEPDC1B, RAB26, CMTM7, TMEM117, ABCC4, SPAG17, FBXO34, ZNF98, AGBL1, PTGER3, CST7, HLA-DRA, TENT5C, FMNL3, PLCB4, TBXAS1, PTPRO, MVB12B, RASIP1, EPB41L2, S100A6, DLG5, IER3, SEPTIN4, ANKRD18A, CCNI, RPS6KC1, POU2AF1, MACF1, TAL1, VGLL4, SSR4, NCK2, SGK3, RTN3, STARD13, PODXL, HS3ST2, FAM124A, SULT1B1, ADD3, CGNL1, MIS18BP1, GUCY1A2, GRID2, KASH5, ENHO, ACSBG1, SATB2, KREMEN1, AGAP1, GRAP2, DES, SPTLC2, LDB3, MS4A6A, TOX2, MCC, SOX7, ACSL1, MORC1, TNFSF10, CYP1B1, PFKP, LDLRAD4, B3GNT7, DPP6, BCAT2, RYR3, MPZL2, PLAG1, PAM, SNX22, BCAN, TBC1D22A, SMOC1, CD14, TM4SF18, CAPS, GUCY1A1, EXT1, DSEL, SRPX2, CD44, DOCK4, ACTB, COL9A1, COL5A2, CHST11, CD86, DPY19L3, TIAM1, TECTB, ST8SIA5, TMEM71, SKAP1, GLCE, ILDR2, DUOX1, ENTREP2, ELMO1, PPM1D, SELENOP, C3, ID1, HS3ST5, SHROOM4, LPAR1, SST, RHBDF2, TAOK3, IL7R, CHRNA2, CNKSR3, GATA2, HS3ST4, ALOX5, MEF2A, QKI, ECE1, TMEM164, MDGA1, ANLN, TMCC2, CRIM1, CLVS2, LGR5, EGFL7, SLC4A4, ARHGAP15, HEPN1, TNR, CRYBG3, USP33, KCNC2, TMEM106A, IL18, BCL6B, SPOCK3, SLC25A37, TENM1, CCND3, NLGN4X, MYCT1, THEMIS, USP3, ANKFN1, FLI1, SYNJ2, PRDM6, CALB2, PTAFR, PXN, ANO3, LILRB4, ANK2, DNAH11, FIGN, ZNF366, TENT5A, DISC1, RASSF8, SRARP, FERMT1, CLDN5, TBC1D4, ADIRF, CNTN5, MTSS2, CHI3L1, ABHD2, LRP4, UACA, GJC1, LRFN2, CTDSPL, TTC29, TM4SF1, SRCIN1, ST18, ZNF462, CFAP157, CPVL, ABCC3, IL17D, CMIP, ATP7B, FPR1, CYSLTR2, GZMA, IL13RA1, ACVRL1, ATP2B2, BEST3, FRAS1, SLC39A12, BRINP3, PER1, NKAIN3, KCNIP4, SUSD6, GFPT2, SDC3, TMEM63A, P2RY13, OLR1, ITPKB, PFKFB3, KIF13B, BMP2K, ADGRL4, SMAD6, CLEC7A, SORBS1, LPCAT2, NLGN4Y, TACR1, ARHGEF28, MYH11, MYO5B, KCND2, C10orf90, HTR2C, DIAPH2, ZDHHC11B, SLC9A9, F11R, PCSK6, FGR, SLC7A1, SYK, LRRK2, FSTL5, HSPB8, CNP, EPAS1, SIGLEC8, FAM153A, GPAM, RIN3, GPR17, UGT8, HES1, ATP1A1, NXN, PPARD, CD200R1L, PKP4, VWF, ADAMTS18, NPAS2, TAMALIN, AFF2, SPAG6, HLA-DRB1, MMP16, SLC16A1, LAIR1, LRRIQ1, FPR3, DTNB, SLCO1C1, COL11A1, ITM2B, GNG7, ICAM2, NTNG2, MAGI2, COL4A4, CD2AP, MAB21L1, MECOM, ZNF565, SLC39A11, KCTD16, TOX, CHST3, EML6, ARHGAP23, JCAD, TEK, GGT5, STOX1, OTUD7A, MAP7, CYRIB, PDGFRB, PLEKHH2, GABRA6, EN2, MERTK, ARSI, VSNL1

Column: 401_2022_2497_MOESM3_ESM.xlsx-Cerebrum-genes; 401_2022_2497_MOESM3_ESM.xlsx-Spinal_cord-genes
Caption: Suppl. Table 2 Cluster-specific marker genes for integrated and regional data sets (XLSX 2317 KB)
Genes (1525): SERPINE2, ANKRD37, ITM2A, THSD4, SEMA3B, ERC2, MARCKSL1, ARHGAP15, MTUS1, ACER2, DTNB, SHISA8, RANBP17, SRARP, ADGRV1, LIMS1, FOXN2, FEZ1, RELL1, TF, USP47, PLPP1, KIF21A, CREB3L2, SORCS2, PTPRN, SLCO4A1, VIP, FXR1, PLCXD3, MYO1D, CLASP2, EMP2, GBP4, ID1, CD200R1L, SERINC1, TIE1, DPYSL2, SOX7, ZNF704, IRAG1, PASK, ADGRF5, HOMER1, EFEMP1, ANKH, XKR4, SFXN5, CGNL1, CD247, MT-ND4, GJB6, FCGR3A, TLL1, DSC2, THY1, PLCH1, MBP, PCDH17, NRGN, ACP6, SLC25A13, AIF1L, TNFRSF1B, IL1RAPL2, RHOC, CLEC5A, COL4A5, CLEC7A, HLA-E, CSPG4, MKNK1, PTAFR, EPN2, HSPB8, TCF7L2, SYP, EMCN, INTU, RYR3, DIP2B, LRRFIP2, SLC22A10, STK32A, ZSWIM6, COL11A1, NKAIN3, CFAP47, CMYA5, NFAM1, NFIA, ARHGAP22, MTCH1, REL, SLC7A5, MT1X, SERPINI1, PEAK1, TEX2, CA10, PYHIN1, LIPE, CBLN2, PLCL1, TMTC1, VGF, SDCBP, CHRDL1, PLA2G4C, CCNG2, SERINC3, NAIP, RGCC, ZNF680, PPP1R9A, NHERF2, LILRB1, DISC1, CADM3, KIF6, DEPP1, MT-CO1, ADAMTSL1, TNK2, ZNF462, WWC2, NXPE3, LRRC1, DGKD, BTNL9, AGPAT4, ZDHHC14, CPLX3, H3-3B, RAMP2, CNTNAP3B, JAKMIP2, SPEF2, CNTNAP2, ZCCHC24, ELMO1, TFEC, PVALB, HSD17B6, CD79A, NDNF, USH1C, SH3TC2, CD86, ADGRE2, MYRIP, WBP2, ABHD2, TBXAS1, GLRA3, CPNE8, MAML3, COL5A3, PXK, RHOBTB3, TAGLN3, PIK3R3, C1QB, PTMA, EGFL7, C1QC, RIPOR3, CD96, NDRG1, TMEM117, ALPL, MED13L, NAA35, SERPINB6, PAMR1, KCTD12, CHORDC1, SMIM35, RAC1, COL20A1, SLC18B1, ACSL1, TBX18, KLF6, NPR3, LHFPL2, IL18R1, RAB3A, IDS, ADM, UNC5B, SMYD1, WWP2, FCER1G, OSMR, P2RY12, DENND5A, ATF5, HEG1, SPSB4, FGFR3, DPEP2, DIPK2B, EBF4, P2RY13, TTC7A, PALD1, MEF2A, GNG11, SLC7A1, KIF13A, PRSS23, SLC7A10, COL1A2, SLC17A7, SVEP1, HSP90AB1, MT2A, RASGRP3, DOCK10, ACP3, SOX5, RELN, RBPMS, ETV6, CD34, KAZN, CNN3, GUCY1A1, NTRK3, ABCA2, RGS8, GAS2L3, NLGN4Y, HHAT, HFM1, SGK3, OPHN1, RNF144B, GNAI1, SYT11, COL15A1, NLRP3, MMP28, GPR17, BLNK, EPHB1, ACAN, TMEM106A, MANBA, TRPV5, ANGPT1, EBI3, LRRN1, SV2C, CDK14, ERBIN, ADGRL2, PROX1, BCAS1, RBM47, MID1, HCK, STXBP5L, DMD, TAFA4, PODXL, RFTN2, TM4SF1, ENTREP1, IZUMO4, ANLN, GABRB1, ASPH, ANKRD22, CALB2, SERPINI2, FAIM2, NDRG4, ENTPD1, PSD3, GABRG1, CNKSR3, CPE, UBE2E3, S100A10, CALM1, HPGDS, CFAP54, ELOVL2, OLR1, LAMA2, PKP4, SORBS1, NRCAM, TTYH1, PTBP2, OLFML2B, CNTN5, FRRS1, TSC22D1, WDR49, RNF19A, NR4A3, BHLHE40, LMTK1, INPP5D, VSIG4, MARCHF1, ASB14, SLIT2, POGZ, FGF13, PTPRC, S100Z, PTAR1, DOCK9, SEMA3G, ATP6AP1, SH3D19, GRIA1, CRIM1, SLC16A1, QRFPR, SHROOM4, ANKDD1A, CARMIL1, APOLD1, FUT8, EPHA6, TPM4, GINS3, ADORA2B, ADAMTS9, PRELID2, NEU4, TUBB6, KLHL32, ANO3, ITGA8, JCAD, CERCAM, ARHGEF37, PTPRJ, ALOX5, TBC1D12, NME9, NPFFR2, PLA1A, FOXN3, GJC2, FERMT1, RNF149, SOCS3, CDK18, GRIN2A, APBB1IP, SDC4, PTTG1IP, GHR, SOX6, FYB1, S1PR1, NLGN3, ITPKB, SORBS2, ETS2, UNC13C, LRRTM3, SIM2, TAC3, RUBCNL, SHE, GUCY1A2, NCKAP5, BEX2, LOXHD1, CDA, NAMPT, SLCO1C1, CTSS, UBE4B, DENND3, PITPNC1, SHANK2, GNA14, SYT9, PDE4D, KEL, SNCB, ITCH, CD68, PTCHD4, SEZ6L, CLIC5, RPS6KA2, AGAP1, CSF2RA, PSEN1, KLC1, NOTCH4, TUBA1C, ITGAM, SLC30A1, GPM6A, RAMP3, TMSB10, SFRP1, SRGAP2C, TAMALIN, LMO2, TLR1, HMCN1, TREM2, CPNE5, NUP42, AP1B1, SSR4, GPT2, TOX, STPG2, TSPAN14, PDGFD, ADAP2, ITGB1, WWP1, APCDD1, NOS3, BNC2, GAB2, PTGS1, ADAM28, SLC2A1, SASH1, SHROOM3, PFKFB3, KMO, TJP1, SCARB1, PREPL, CEP126, AK5, EPS8, FHL5, NPSR1, RAB6B, PPP4R4, AKAP12, DGKG, CTSZ, CHGA, FGD4, PCDH15, ACTA2, ENTREP2, NEFM, SNAP25, PPP1R1C, CMTM8, SEMA5B, HAPLN2, ANKRD55, RGS10, GLTP, LDLRAD4, NDE1, BCAN, ZKSCAN1, CMKLR1, DPH6, PLEKHH1, SLC2A9, MARCKS, KLKB1, KCNQ1, NWD2, PRR5L, MMP16, NR3C2, SRGAP2, RNF43, SEMA3A, TMEM212, TMTC2, GAB1, CHD7, SCD, EPB41L2, COL4A1, KLHL4, C2orf72, MED27, PDGFRA, IFI6, CUEDC1, DLGAP2, NOG, CRYM, FRK, BOC, FGF14, TPST2, GPNMB, FAM124A, IZUMO3, BSG, FAT3, ATP6V1E1, AFMID, CCDC50, ESYT2, NES, GRAP2, CLDN5, ACVRL1, CREBL2, SLC2A5, HRCT1, SLFN12L, COL5A2, GLI3, KCNJ2, SLC22A17, NAV1, ZNF98, DNAJC6, SEZ6L2, TP53INP1, CD14, ITSN1, KIRREL3, BACH1, LYN, ACVR1C, OLIG2, NOSTRIN, IFITM3, GABARAPL1, PNP, MERTK, SCUBE3, SCARB2, AP2M1, ZNF804B, TMEM51, TMIGD3, GAS2, TFEB, LRP2, B3GNT5, LMO3, PDE1C, PLPP4, DPP6, PKP2, ST6GALNAC1, POSTN, PTPRB, FOXP1, LEF1, SLC5A11, MAGI1, TRIM2, SOCS6, CALM3, RIMS2, BEX3, CNOT8, OLFM3, GATA2, SLC11A1, TMEFF2, RTN3, PIRT, NACC2, PRUNE2, LRRC63, ZNF652, PLA2G7, ERBB4, HAS2, HOMER2, KIT, FCGR1A, PDE9A, LRRC4C, TC2N, MREG, LHX2, PLAG1, FRYL, GRIK1, PTPRZ1, CDC14B, SLC48A1, CHST11, LUZP2, NFKBIA, TMEM130, PSMA1, ST6GAL1, GRIN2C, CSPG5, SEPTIN8, MARCHF3, FCGBP, GRAMD1C, IFI44L, TEK, FRAS1, SPATA6, PCP4, MOG, TSPYL1, EDNRB, CAVIN2, FAM149A, PTPRD, LIMS2, GRINA, ZNF385D, RNF13, VCAN, CCDC122, TFPI, POLA1, RPS6KC1, PPP1R21, PEBP1, ROBO4, HIPK3, GPSM2, CKB, EMB, GAN, PRNP, AOPEP, SORL1, STXBP3, GABRG3, GRM1, LRAT, TNC, TLE4, CYTL1, TMEM88, CCND3, ITPR2, SNRPN, DPP10, ZFHX4, ARSI, VRK2, KCNE3, GABRG2, NPNT, LAMA3, ARHGAP21, TTC6, PARP8, ARHGAP5, SYN2, FAM177B, NTNG1, IRF8, MYO16, FAM107B, TINAGL1, SLC6A1, TP53TG5, EDIL3, FGD6, TAGLN2, CDIP1, SLC1A2, MPZL2, EGLN3, SLC6A12, TBC1D14, TP53BP2, PHACTR1, IL1RAPL1, FLI1, DICER1, CNR1, CHRNA2, CRB1, GZMA, ZEB2, MT1E, TOM1L2, ADAMTS5, LGR4, NT5DC1, TGFA, KCNIP1, FCGR2A, ACTB, LPAR5, NCKAP1L, TOMM20, GYG2, FRMD4B, MLIP, SH2B3, CLSTN1, SECISBP2L, POU2AF1, PTK7, TTLL5, OGFRL1, RHPN1, PARP14, PTPN14, SCG5, PDE1A, PXDN, MET, HECW2, HAVCR2, ITGB4, MIDN, CCNY, STRN, HS3ST2, SRGAP1, HIF3A, R3HDM1, SLC1A3, PIEZO2, GK, SYK, CD36, KLHL1, TCN2, FGF20, ARHGAP24, ABCC8, BHLHE41, NAF1, TUBA1B, ATP2C2, HYAL2, RAB3C, MRAS, THEMIS, RIN3, ITIH5, WSCD1, ISG15, MZB1, CYP46A1, PALMD, SPIN1, HTRA1, ADGRL4, TASL, ARHGEF28, KTN1, OSGIN2, MEF2C, SCN3A, EXT1, TESK2, A2M, FOLH1, SLC25A48, RNF152, PDZRN4, MILR1, CRTAC1, TMEM63A, CHN1, RGS20, LY86, AIDA, TBC1D22A, ERMN, MPEG1, OLIG1, NUMB, ELOVL1, PECAM1, VSX1, EPHB4, TMEM144, ATM, KCNIP4, CLEC14A, GLI2, MPPED2, FTL, SEMA3F, HSPA2, NDP, IL17RA, TCF12, DSCAM, CRISPLD1, GHITM, GRK3, PTGER3, LPGAT1, TCERG1L, NCOR2, TMEM233, FMNL2, PNMA8A, KIF13B, RXFP1, ENPP2, CHRM2, KYNU, SIGLEC7, FLT1, USP11, MEIS1, TLR5, YWHAB, STK33, PTCH1, KDM6A, SLC15A2, MS4A4E, ICAM2, LGI1, SAPCD2, TUBA4A, LIPA, EML6, AQP1, GPR26, B4GAT1, FOSL2, BACE2, MAP4K4, LRRC38, KIF1A, LAMP5, WDFY4, ZHX3, MAFK, EBF1, AMZ1, MOXD1, ATP8B4, SCTR, ABR, FA2H, TEX15, LAMA4, BCL6, NPTXR, CD22, ATG4C, ATP6V0E2, SPOCK3, TENM3, MOAP1, THSD7A, MPPED1, IFI27, DOCK3, CRYAB, SEMA5A, SPARC, MSR1, MTHFD2L, CX3CR1, CDH5, TOX2, PCDH9, GNAQ, SLC19A3, DLL4, TSPAN7, MECOM, MACROD2, SLC39A8, SOX4, SIGLEC8, SEMA4B, TLR2, ABCG2, CLEC1A, NAALADL2, IFITM2, CABLES1, APOBR, L3MBTL4, ADARB2, GRB2, MYO5B, TTLL7, PLD1, CTDSPL, TMEM176B, GLUD1, HS3ST5, SAMD4B, ID3, CALN1, EYA1, SCIN, CACNG4, C12orf76, NRIP3, MS4A4A, HIP1R, BDNF, F3, ASAH1, MYT1, ITGB8, GRM4, IL1B, NFIB, PTGES3, HMX1, MT1M, HNRNPLL, SOX1, CLIC1, MOSPD2, NTRK2, TMEM123, HAPLN1, RAB31, MX1, BMP7, KCNC2, SYNDIG1, DOCK4, SYNJ2, GSN, DCN, PTPN2, ITGA2, MAN2A1, PTPRG, TSHZ2, ANKS1A, CD4, CDH20, ARHGEF26, BTBD9, ACOT11, LRRC3B, NASP, NHSL1, TGM2, SEC14L1, TRPM3, H2BC18, TPRG1, PCSK5, SIGLEC10, ATP10A, CP, ACVR1, CNTNAP5, KLF2, SERTM1, RGS6, TMEM119, ADSS2, DTHD1, PDE8A, TIAM1, XAF1, AKAIN1, MVB12B, ECT2, CLYBL, SH3BP4, SATB2, CAMK2A, GPAM, TANC1, LRRC32, GRB10, HIP1, NEFL, CPVL, SIK3, AQP4, AKAP13, WDR20, ADAM12, COLGALT2, INA, GDI1, MOB3B, PLXDC2, KCTD16, AFF2, IGSF11, SLC4A4, STMN2, CNTN2, CD63, ADCY8, GRIK3, SLITRK5, C1orf54, MIER2, NXN, GLIS3, SSH2, FBXO34, DPYD, LDB3, SCNN1G, SLC38A5, GARRE1, GIMAP6, MYRF, SLC39A12, NID1, ADRA1A, NCAM2, SLCO1A2, MOBP, AHCYL2, TNFAIP1, SLC22A15, BEST3, ATP13A5, EDN1, GJB1, IL3RA, NTNG2, PALM2AKAP2, SAMSN1, TAOK3, NOVA1, ATP1B2, SMOC1, SIAH3, TMEM163, AIFM3, PIP5K1B, MYL12A, VWA3B, TNS3, GALR1, GNAO1, MGAT4A, GPM6B, CD2, CSF1R, NOTCH3, RB1, B3GNT7, LY96, NLGN1, TPST1, ZNF366, FOS, CLDN10, UCHL1, SLC6A11, TTYH2, SIRPB2, USP24, STARD8, HBS1L, MTUS2, ST18, DNER, CCL5, WWTR1, VAMP5, DRC11, ITGAX, SLC52A3, ADGRL3, PCSK6, KCNN3, CA13, SH3BGRL, KDR, REPS1, SLC6A6, ALDH1A3, CADPS2, BLM, SLF2, OAS3, SRCIN1, PRELP, SPP1, RIDA, RGS5, HS6ST2, NDRG2, TNR, DDX24, VWDE, ALDH1L1, ETNPPL, LRRK1, PLA2G4A, DOCK8, ACSL5, CLVS1, ARHGAP10, PPIP5K2, ARL5A, VPS13D, PON2, TSPAN11, POFUT3, XYLT1, MAP1B, RESF1, PEX5L, RNF182, TMEM59L, CTSB, ST8SIA5, PKM, KIAA1755, RHBDF2, HHIP, CPEB2, GPR63, PLBD1, TRPC5, CCDC146, WIF1, ILDR2, ARHGAP28, GULP1, TRPC4AP, SLC35F1, STX12, ATP8A2, TFRC, OSCAR, SLC16A9, ABCA9, DLG1, SLC25A37, SRGAP2B, ATP13A4, ANO2, PERP, ABHD12, FGD2, ADAMTSL3, COL9A1, MS4A6A, ITK, TREML1, MGAT5, MAP3K1, FPR1, MSI2, CACNG5, ASPA, C1QA, RAB30, SEPTIN7, BMP2K, BEX1, ABCB1, ESAM, TNIK, LRP4, PACS2, LHPP, SLC3A2, GJA1, LMNTD1, TNFRSF10D, UBASH3B, SOX18, ENG, TTN, MNDA, LPAR4, MDH1, VWF, SMAD6, SLAIN1, DSEL, CLDND1, MEGF10, FCHSD2, CSF3R, SARAF, LY6E, KCNK13, ASIC1, STOX1, DPYSL5, CXCL14, RANBP3L, SORCS3, DNAH7, MID1IP1, NXPH1, LGR5, NETO1, ACTN2, KLF4, SLCO2B1, SEMA6A, SLCO3A1, MAGI3, CUX2, NTN1, ERO1A, DNAH17, ABTB3, EPB41L4A, JARID2, ATP6AP2, EPAS1, ANGPT2, KALRN, WSB1, SNX22, ATP6V0D1, FLT3, ACTR3B, RNF150, SGCZ, ALPK1, TGFBR1, CDH19, SH3TC1, CXCL16, CHST6, CA8, PRDM16, ZNF710, LCORL, PLIN5, TTLL11, RUNX3, NECTIN2, DCLK2, PLEKHA1, MAP4K5, CIITA, SST, S100A11, GALNT18, RAPGEF3, FNBP1L, NKG7, MAP2K1, LGI4, SALL3, ZBTB20, TAC1, RTL8C, USP33, PREX2, SHTN1, ATP8B1, CYP4F12, HTR2C, AMPD2, MLC1, YWHAH, TSPAN15, LHFPL3, MEGF11, NAPB, SLC44A5, DNAJB1, TEAD4, HLA-DRA, CARNS1, PLEKHD1, FAM184A, PFKFB2, SREBF1, ZNRF3, ENO2, THBS4, BCHE, CHRNA7, ASIC2, CYSLTR1, TM4SF18, STAB1, BST2, LANCL1, PAPLN, MTHFD1L, ACSS2, MEIS2, PLAAT1, AQP9, ERG, MBNL1, MFSD1, HEPACAM, PRAM1, PKNOX2, CEP70, SLC2A13, PLPPR1, SERTAD1, TAGLN, ADAMTSL2, GAS7, MAOB, B4GALT6, LILRA6, ARHGEF4, FGGY, CD163, FGFR2, ACSM5, ANXA3, ADAM15, NIN, C3, ARHGAP26, DUSP6, MBNL2, MFAP3L, NR4A2, OTUD7A, TACR1, SYN1, PPP1R3C, NEK3, ELOVL7, TMCC2, CADM1, CPB1, ADRA1B, FAR1, SLC22A23, CD46, ZFYVE16, DIP2A, SLAMF6, SLC9A9, GPC5, STX7, UGT8, SYNDIG1L, ANKIB1, FGR, NPIPB5, DAAM2, ANGPTL2, SMAD7, CACHD1, SFMBT2, GPIHBP1, MACF1, FAM13C, GAD2, AKAP6, ZMAT4, PRKAG2, CADPS, C3AR1, LRMDA, SYTL4, IL1RAP, ST8SIA6, RPGR, SLC44A1, EPHA3, YWHAG, RNF220, PSME1, C10orf90, ROR2, CD44, NLGN4X, MRC1, LPCAT2, MYCT1, GABRD, TNFAIP8, OTOGL, KCNJ16, CARHSP1, GLUL, DPY19L1, F11R, GRIP1, NECTIN3, PARVB, OCLN, ADAM23, FGF12, STOM, TUBB2A, EREG, ENPP6, ATP8A1, BMPR1B, LRRFIP1, ARMC2, CTSC, ACSS1, SULF2, PTPRO, RLBP1, ATP6V1B2, CLMN, MFSD2A, GRAPL, DOCK5, MYH9, PPARD, PAQR5, ST6GALNAC3, EYA4, SLC13A5, PAK5, LGALS3, DPYSL3, TMC7, CHL1, IL4R, GAL3ST4, RBPJ, CHODL, CUX1, RYR1, SRGN, QKI, ARAP1, SCD5, CRIP2, PLEKHG1, TRMT9B, OPRM1, KAT2B, DNM3, PGAM1, SLC2A3, PDGFRB, CC2D2B, PRKCI, LRRK2, SKAP2, SPRED1, CTXND1, CYFIP1, SELENOP, RASIP1, HS3ST4, FOXF1, ZIC1, SDC3, LILRB4, HSPA12B, NTM, FBLN1, GRM3, CA3, DIPK2A, DUSP23, INAVA, SCRG1, PPARG, ACACB, IL18, SDK1, MEPE, ARID1B, KCTD8, GALNT14, MAP7, TBC1D4, BRMS1L, APLNR, TPD52L1, GMPR, CTNNA3, IQGAP2, PCMTD2, RHBDD2, PKN2, PHF21B, HIBCH, ITGA6, TMEM165, STK10, PAM, ASCL1, MGLL, LST1, VPS35L, TULP3, FRMPD2, ADAMTS6, RBMS2, FOXP2, CAP2, FRY, LRRTM4, BRINP3, SKAP1, NPAS3, SLC25A33, LPAR6, MTMR10, GLDN, RTTN, FCRL5, CHPT1, RNF130, GRIK2, GRID2, CYRIB, TAFA1, NCDN, GRM8, DDAH1, PIK3AP1
